Paper: PMC10873596
Source: Rummagene, which extracts columns of genes from supplementary tables. Genes are given as human symbols even where the study used another organism, and not in the table's order.

Column: pnas.2311854121.sapp.pdf-29-REAGENT_or_RESOURCE
Genes (16): NFIL3 PER3 HLF PER2 NR1D2 CIART BMAL1 CRY1 CLOCK PER1 CRY2 NR1D1 BHLHE41 DBP BHLHE40 NPAS2

Column: pnas.2311854121.sd01.csv--Gene_Symbols
Genes (624): BCL11A MYADM PLPP1 CAV2 VAMP1 PDE1A RPS18 NAALAD2 STAP2 NAV1 PXDC1 ACTR3B MSX1 SOCS3 ROBO4 SDSL PTK7 PDE4D VSIG2 LIPT2 LRRN4CL SP6 TIMP2 ELMO3 LDLR GJA5 ARL5B TSTD1 PADI2 HLX TMEM177 GADD45B HBEGF CREB5 ICAM1 SPTBN1 PLEKHO2 MEOX2 SBK1 CCDC80 VIM IL15 DNAJB4 CRACR2B SHANK3 MCTP1 CH25H CES3 PVR SLC39A11 EPAS1 SYTL1 SLC12A8 FGF18 CAT CPNE8 SAMD4A BGN WNT3 NHLRC4 TNFRSF1B MITF BASP1 HSPB6 C21orf58 NEGR1 GEM TOP1MT IRX2 NRP1 TLR4 NALF1 TOX2 EFNA4 NFIL3 DLC1 ZNF385D LRRC70 PSD TMC4 SOX17 TNFSF13B ADM2 C7 DACT1 SRD5A1 THBD JRK SOX8 FLT1 ADAMTS4 MTHFD1L FOSL2 PARS2 MYCT1 SRPX2 PRR29 PRKCZ IRAK2 DOC2B SDR42E1 TTYH1 STK38L EPB41L3 FOSL1 TFAP2A PLIN2 PLEKHG1 ZFP36 TMEM125 NECTIN3 TSPAN7 NT5E PTGER2 DLL4 RCAN2 CCDC34 CHMP4C NAMPT C5AR1 GSTO2 CCDC71L CDH1 PLS3 TEF TMOD1 ETV5 CDC42EP3 NHSL3 TRPV2 MAP7D3 B3GNT5 FMO3 AZGP1 SERPINB8 KLF4 CFL2 SCNN1A LRCH2 TCF4 HMOX1 PIM1 CREM PDE1B TRIM45 DDX21 STEAP4 GPR4 EVPL EBF1 ANK2 APCDD1L CD34 GPR85 KCNC4 NOX4 VWF FILIP1L ARHGEF15 ALDH1A1 CHSY3 GAMT SYT11 SPAAR RASSF7 GNG11 TMEM139 CDC42BPG CIART ERO1A TWNK IL18R1 CCDC8 EFNB3 GNAZ STEAP2 GCAT SCARF1 CDH5 RPL36 ZFPM2 ADGRB1 TNFAIP3 GBP4 TMEM79 TRIL MAFF EBF2 ATP2B4 TNS1 MRGPRF UPP1 BAG2 COBL TLL1 MDFIC SRGN CADM1 APOLD1 SEMA6B NNMT FBLN2 HIF1A KCNN4 LRRC8C SACK1F COPZ2 ANGPT2 ACKR1 LATS2 HEXIM2 RASL10A GLS2 ESAM RHOQ PRRX1 UGCG AVPR1A FXYD3 PRRG2 TACR1 ERBB3 CCL14 TMC7 ADAMTS1 RFTN1 STOM THBS1 PACSIN3 GRHL2 CAMSAP3 TEKTIP1 PLSCR4 S1PR1 NEDD9 SLC2A3 CCR1 ANO6 IRX5 BTG2 IGFBP7 GPR27 ZNF835 MANEAL S100A14 OSM BSPRY CSF1 ARK2C BAALC NOCT NR5A2 COXFA4L2 IL33 SEMA3A S100A8 MECOM ENPP2 ABL2 DNAJB5 ARHGEF37 ADGRF5 PKP3 PLEKHG4 SRCIN1 ZBTB12 EIF5A2 ZNF365 CDKN1A ETV4 GPR146 TMEM255B PECAM1 ASPA ITPRIP VGLL3 HCAR1 GPR176 ABLIM3 ECM2 ADGRL4 NR1D1 SOD3 CES4A SCN4A KHDC1 ATP13A3 PODXL2 ABCC9 TNFRSF12A KIF17 TNFRSF10C CD93 ASPH CPED1 FOS LAMA4 RGS16 ACKR3 SPRY1 FAM13A MAP3K8 EPHA1 GNA14 ZNF33B SLC33A2 CASKIN1 IL17D NR1D2 NECTIN1 FHL1 RAB25 FFAR2 CLEC2B SELE ESRP2 MTHFD2 PLK3 CSRNP3 ADORA1 CNRIP1 ASRGL1 OLR1 FRAT2 ZNF594 APBA2 RYR1 SEMA4G EMP1 MCUB SRGAP3 BCL6B SPAG8 FBXL16 ASIC1 GLIS3 ZNF837 SGMS2 CSRNP1 DAB2 MYRF CCDC3 EMCN TGFA STC1 FGF2 SOX12 LILRB3 ABCB4 AKAP12 DUSP1 SLC25A25 PLEKHH1 TLR7 C1orf226 CEBPD PCSK5 SLCO4A1 NPM2 ITGA1 FAM124B CLIC4 PALMD CADM4 GLB1L2 TWIST1 TTC22 SDCBP FZD7 PSRC1 EPCAM C1QTNF2 LOX AKAP3 APOL6 LDB2 DTNB BMP6 FPR1 ZNF497 MFHAS1 VASN PLAUR DYSF CAPN11 EPHB3 SCNN1D KIT GOLGA7B SFRP1 HSPB8 RBP7 RAPGEF5 FGL2 CLIC2 PDE2A FAM149A PLPP2 F2RL3 ELL3 ZNF572 FAM124A SAPCD2 KCTD14 HGD CLEC1A DIRAS1 WNT5B ANXA9 ABLIM2 ANGPTL2 SOD2 PTGER4 LEPR NDRG2 DDR2 ZNF334 CLDN5 CCDC102B THBS2 BST1 GARIN5A FZD1 SMPDL3B SMIM10L2A CGNL1 ZNF425 TMEM140 ZNF296 HGF KLF10 MYH7B METRNL FERMT2 CD82 COX4I2 HEG1 DBP ST6GALNAC3 TPRN RCOR2 EGLN3 GSTM5 NIPSNAP1 PLPPR4 RPS3 PDGFA ABCA9 GDF15 RAB31 GCNT1 OSMR TNFAIP6 PNP TM6SF1 IL6 KCTD12 C9orf152 S100A10 ABCC11 TEK GABARAPL1 SLC9A9 IL1R1 CCL2 LZTS1 SV2B CCRL2 RASGRF2 TJP3 PRSS27 PREX2 FGF7 FKBP4 AHCY CTSC SLC29A2 MISP3 SLIT3 ZBTB21 ABHD17C PCSK4 FAM3B PSD4 CD55 SVEP1 GPRC5A NCOA7 KCNIP2 KRT18 CD109 GUCY1A2 PAFAH1B3 PDE3B NRN1 MTURN IRX1 SLC35G2 ICAM2 C11orf96 ZG16B A4GALT HAS2 NTN5 ADAMTS13 MEDAG CDH13 PLVAP CYSLTR1 ATP8B4 JUNB MARVELD3 ENTPD2 SACK1H ERG DHCR7 THSD7A SALL2 BDH1 C2orf15 ETS1 SYNPO2 HILPDA ADM ETS2 GADD45A LARGE2 F8 RPS19 CD36 ACSL4 ALDH7A1 VEGFC KLF2 ZEB1 SYNE4 SERHL2 ECSCR FOLH1 PPP1R15A PTGFR EBF3 P2RX1 IDI1 CREB3L4 KRTCAP3 LRRC32 IFITM2 AACS NRP2 CFH SHE MMRN2 VIPR1 VSNL1 TREM1 DZANK1 SPINT2 GNG7 CXCL8 GJA1 LGR6 ADAMTSL3 ACKR4 ARHGAP29 ANGPTL4 MARCKSL1 NR4A3 SYT7 CDCA7L TFPI CYGB PGM5 PHLDB2 GHR PTPRB NDNF EGR1 PAPPA TMEM38B CDH6 WNT11 CPXM2 FILIP1 AP1M2 AGBL2 PDE6B CHRDL1 PLSCR1 BDKRB2 CKMT1B ZBTB42 SOX7 ST8SIA4 LMNTD2 LRRC8E PER3 PDCD4 DDR1 CLEC14A HOXA9 ACSL3 ADAMTS9 HDAC9 DMRT3 PRODH ACSM5 FAM81A C11orf52 ABCA8 RAI14 EFNA3 PALM3 ALDH1A3 ANO1 OLFML1 NLRP3 MFAP4 PYCR1 ZEB2 RNF122 CAV1 ASTN2 ITGA8

Column: pnas.2311854121.sd02.csv--Gene_Symbols
Genes (671): PRRX1 GPX8 ALDH1A3 CYP11A1 LAMC1 NAALADL1 CCND2 DENND2C BTBD19 ABCC9 BACH2 NRG1 DISC1 AGPAT4 SLFN5 DPYD FKBP7 GLT8D2 SMIM3 RNF144A FAM13C RBMS3 SAMHD1 GLIS1 TRAM2 RABAC1 FOXN3 CEL DNM3 DPYSL2 GAMT CELF2 TPK1 JAM2 HSD17B11 NCOA7 HIC1 RGS2 INTS6L DNPH1 SIRPA NDN REV3L BMP6 CUBN HIVEP1 GAS7 PLS3 PECAM1 VCAM1 PCDH7 MEIS2 LBR COL6A3 HMCN1 FLI1 CPED1 RASGRP3 FAAH SLC41A2 ABI3BP FNDC4 RNF122 ELN SPON1 CTHRC1 ANKRD6 RUNX1T1 CILP CXCL12 FGFR2 CDK6 RECK S1PR1 ETS2 CEP112 MRC1 NXN IGF2 PRELP PCSK5 CFLAR HRH1 CERS4 LAMA2 PRKD1 PEAK1 HOXA1 GPR183 COL15A1 GCAT POSTN TSHZ3 LRRC45 LRRN4CL CREB5 CLDN7 ANGPTL1 SLC33A2 FAM89A CD163 RAB23 FOXO1 MDFIC SYNE1 RCAN2 COL14A1 MAP1B FBLN2 IFFO1 ADGRL4 SPARCL1 PIWIL4 AMOTL1 LAYN EPB41L2 EML2 CYP7B1 BICC1 MMRN2 ANKS6 PTGFR RAB8B KIAA1614 PABPC4L SOBP GPNMB NFIL3 LYVE1 TSPAN18 SH3PXD2A AXL ELK3 DSE ARHGAP24 TRAPPC5 PLD1 KCNJ2 SPR LDB2 MERTK SRPX2 CAV2 BNC2 JAZF1 TCEAL7 LTBP2 PALLD ACVR2A PCDH18 SORCS2 BEND6 CCNYL1 PHACTR2 DECR2 GNG11 SLIT2 PRKG1 CLEC2B PDE1B XG FEZ1 PRR5L LPCAT2 CLMP SELENOM SLC1A3 CCDC24 AKAP19 SYT11 JAM3 MAGIX LZTS1 EGFR NME3 BST1 PLA2G4A SPRY1 VWF NID1 DZIP1L TIMP2 QKI ROCK2 SVEP1 ALKBH7 NLRC4 ANGPT1 PER3 SERPINF1 EBF1 GALNT12 PTGIS ABCA1 TGFBR1 WIPF1 ITGA1 ITGA5 FAM180A SHE RASA3 PRKCA METTL26 RNF145 DOCK11 DACT1 C3AR1 NECTIN3 VIM CD209 LRRC70 GPR85 CLIC5 PLEKHG1 ZCCHC24 EIF5A2 GLS EDN1 PALMD TLR4 CHST11 BCAM PXDN MBLAC1 LRRC32 KCNJ11 FOXN2 GLIPR1 CPVL GAB3 ARHGAP28 IGDCC4 PCDHB12 RBBP8 ST8SIA4 SLFN11 GOLIM4 IGSF10 BHLHE22 ADAMTS2 BACH1 NCKAP1L SCARF2 PROS1 CEP85L C3 PCDHGA12 ZNF454 CD4 PIK3CG MAP7D3 PTPRM MOB3B GEM FMNL2 LAPTM5 TRPC1 PAPLN ZBTB21 NT5M ECM2 GNAI1 FNDC1 CCDC80 LRCH2 GALNT15 SH3RF3 ITPRIP GFPT2 TPST1 OXLD1 HIF1A VCAN CDH11 ENPEP PKD2 PTGER4 FCMR HTRA1 THBS2 FAP NNMT MRAS CARD6 TACR1 F2R ARRDC3 LHFPL2 KLF6 ZNF699 MACROD1 EMCN OSMR RAB3IL1 MSR1 NHSL1 SMAD9 MRM1 FOLR2 PCDHB15 RNF208 AKAP12 HEPH LOX CD34 LGI2 ITM2A PLEKHG2 LSAMP SLC9A9 MYCBP2 ACSL4 MXRA8 DMGDH BOC SFRP4 PRKAA1 FLNC RPS6KA3 JRKL RGMA TNFAIP3 PTPRB DYRK2 TSPAN2 PDGFRB FBLN5 TNIK NOXA1 PAM16 INMT AVPR1A TAL1 CYP26B1 RGS16 FLRT2 CFH METRN ITGAV MET GREM1 RFTN2 DNAJB5 PODN FAT1 MCTP1 MMD PLPP3 DCN SYNE4 TNFAIP8 CILP2 RNF150 MPEG1 ANXA1 CRISPLD2 ACTA2 CYYR1 TNFRSF10D SEMA3A ENTPD7 C7 DMRT3 VSTM4 HAND2 CYTH3 TEK FOXF2 IL1R1 RHOBTB3 SLC2A3 CD36 CHSY3 ADAM12 PLXNC1 ZMAT3 KLF9 P2RY1 TCF4 DNAJB4 CCDC74B RAB17 CDH5 CSRP2 UTRN HPN RAB27A TGFBR2 KLF7 CSGALNACT1 FAT4 GLI1 PLTP C1R COL3A1 FMNL3 ADGRA2 LYN TSHZ2 BHMT2 CLCN4 ANK2 ARHGAP31 ADAMTS1 MYCT1 ADAM19 LIX1L MEOX2 EVC2 CD200 CLIC4 ZNF532 ARID5B ZFP36L2 CCR1 PLAGL1 COL5A2 UBASH3B RGCC CLEC1A CALD1 LY96 SYNPO LAMB1 FILIP1L MAML2 MBNL1 PAQR8 CYP1B1 NID2 FBN1 VGLL3 AP1S2 ABCA6 MAP4K4 KIAA1549L MEF2C PRNP EBF2 CFI ADD3 MECOM IGSF8 GXYLT2 ZFPM2 TBX15 SPARC NAMPT PLSCR4 MCRIP2 LUZP1 FPR3 FAM20A FAS FYN PLIN2 CPNE8 ANKRD53 CHST3 ACKR4 PTH1R MFAP4 IL33 LRP1 LRP5 ABCA9 CAV1 LRRC2 SPATS2L FLNA WWTR1 ETS1 PLPP7 DBP NRP2 HLA-DOB COMTD1 STK17B PRDM1 SACS TWIST1 EVI2A BICD1 MS4A4A SNAI2 CCDC82 PRDM5 ARL15 TLE4 CASP10 PDGFRL MAFB SFXN5 ARL4C ALDH1L2 TSPAN11 ITPRIPL1 KCTD12 NRP1 AQP1 RASSF2 CEACAM21 HDAC11 ARSB LRRC8C LATS2 TNFAIP6 SERPINB8 TEF RBMS1 HSPG2 NMT2 ACBD4 NEXN PEAR1 A2M FGF7 MSC EMILIN2 ZEB1 STON1 STARD8 B3GNT5 BMP2 PCOLCE GNG2 PRRG1 PID1 TNS1 SERPINE2 ANTXR2 CMKLR1 BCAT2 ALDH1A2 EGR2 FN3K C1S SGK1 ADGRF5 SRGN CCDC17 AKAP13 RHOJ LAMA4 FMO1 RFX8 DAB2 AKT3 CLIC2 FSTL1 SLC36A1 EPAS1 FERMT2 PRDM8 SNTB2 PRKD3 FAM171A1 GLIPR2 ADAMTS5 CD248 DHRS13 MSN MAF TMEM119 NT5E VPS37D SAMD4A ACVRL1 ZFHX4 MSRB3 PIM1 PRICKLE1 TMEM200A IGF1 IFI16 PRRT3 ZEB2 CD93 HAGH ERG MRGPRF RASGRF2 HEXIM2 NPL MS4A6A PLPPR4 CNRIP1 EBF3 DDR2 SHOX2 ST6GALNAC3 CISD3 SERPING1 HIVEP2 SPSB1 MMP2 NRN1 P2RY14 TBX18 MXRA5 SELE LUM MID1 OLFML2B DOCK4 ALPK3 KLF12 COL16A1 GYPC OLFML1 SHROOM4 GRID1 SEC23A ZNF521 TFPI ARHGAP20 RGL1 FKBP14 LRIG3 LIMS1 CCDC102B NECAB3 BAG2 ANGPTL2 FNDC3B GNAL FREM1 CCDC88A NPR2 MFAP5 RASAL2 MMP19 KIAA1755 GIMAP8 PREX2 CALCRL MYO1E EGFLAM IL18R1 SLIT3 NAALAD2 HYCC1 GAS1 HEG1 PDE1A XPNPEP2 DZIP1 FILIP1 MOXD1 MME SRPX DPYSL3 TES TLR8 CYS1 RCBTB2 DPF3 TMEM121 FUT4 PDGFRA CD22 PEX11G SH3PXD2B CTTNBP2NL C1QTNF1 TLL1 ROR1 GLI2 PLXDC1 ABCA8 HGF
